Gene lists read by software from the paper's tables and supplementary files (Rummagene). Names were converted to human gene symbols, whatever the organism studied; row order is not kept.

Genes (77): RANBP2, MARS1, SURF6, ATP6AP1, FASN, LGALS3BP, CNOT12, DDX56, POR, HYOU1, RPL8, NUP210, PPAN, ATP2B4, LRP5, PHB2, MYBBP1A, SREBF1, HUWE1, PLXNB2, FLNA, GALNT2, ABCC2, PDE3A, SCAP, GCN1, LMO7, CREB3L2, PODXL, CPT1A, AHNAK, NOC2L, SPTBN1, HSPA5, CFB, DDIT4, DYNC1H1, URB1, IGF2R, ITGA3, MSN, P4HA2, PCSK9, POLR1A, PTPRS, CLU, MCM7, DNER, CDT1, PPAN-P2RY11, POLA1, MGRN1, CTSD, EMC1, HMGCR, RRP12, PRKDC, RRBP1, VASP, EIF4H, GRN, OGDH, KIAA2013, SLC12A3, POLA2, SMOC1, FLNB, PRKCSH, PTGES2, CTSC, AK2, LIMCH1, CPS1, KLHL21, EHD2, ALG3, ENG
Column: srep21635-s8.xls-RPupPPdn-ENSG
Caption: Supplementary Table 7

Genes (68): DUSP1, HNRNPA1L2, ANXA3, RTCA, NTPCR, ZNF281, OGT, BZW1, HSPH1, AHCTF1, DIAPH1, PLCXD2, TXNRD1, CALM3, HMGCS1, RBMX, DDX21, PPP2CA, HNRNPA1, RECQL, FXR1, KIF5B, NAA15, USP47, PCM1, DDX46, SBDS, RBM3, STAU2, TNPO1, SMC4, RBM12, CEP152, MAPRE1, SLC39A10, PBK, PDCD4, RTF1, RLIM, DDX6, NUF2, WEE1, EIF3F, TRIP13, HIF1A, MRPL2, EIF3L, ELOB, KLF10, TXLNA, SRP72, FBXO28, GFPT1, EIF4G2, KPNA3, DHX40, LIMA1, EIF2A, PPP2CB, FERMT2, RANBP6, PLK2, CALM2, CALM1, GRHPR, ROCK2, DNAJC2, LIFR
Column: srep21635-s8.xls-RPdnPPup-ENSG
Caption: Supplementary Table 7

Genes (87): HNRNPC, SLC12A3, DTL, TLE3, CDCA8, WDR76, PCMT1, CDC6, RPL34, CENPF, CDK4, COL7A1, PCNA, KIFC1, BUB1B, PFKL, RPL29, UBE2S, ASPM, AIMP1, CALR, PNN, BUB3, CCT4, COL12A1, TTK, KRT18, HSPE1, CDC20, TUBB4B, CDCA2, KIF23, NDRG1, MCM6, B2M, AURKA, AURKB, PLK1, FZR1, RPS10, EGFR, GTSE1, KIF20A, KIF18A, NDE1, HSPA1B, IARS2, TUBA4A, KPNA2, TUBB4A, NDC80, UBE2C, VMP1, WDR6, ESPL1, TUBB6, MCM3, EHD2, NCAPH, COXFA4, KIF2C, MKI67, RPL3, HSPA1A, TOP2A, SSBP1, ITPR1, LAMA1, DMAP1, RPL32, RTN4, KIF22, PRKDC, SSR1, BRD8, CCNA2, CKAP5, ANLN, TACC3, UNG, RFC4, INCENP, SPAG5, RPL35, CDK1, MAT2A, DDIT4
Column: srep21635-s10.xls-RPiPP_Cluster_Genes-Ensembl_Gene_ID
Caption: Supplementary Table 9

Paper: PMC4761937
